Paper: PMC3213224
Source: Rummagene, which extracts columns of genes from supplementary tables. Genes are given as human symbols even where the study used another organism, and not in the table's order.

Column: 1479-5876-9-174.nxml--Author_Tannapfel_et_al_2001_14
Caption: the original publications, most of which were predominantly immune-related and are reported in Table **1**  Key genes associated with acute allograft rejection according to human microarray studiesACADMUBA1ITGA4POU4F1IFNGNPPAIL2-SP2#(LCP1)TGFR1PERFORINIL16VCAM1CD48IL10RBGBP1PSMB9TRAF2TRB@UBDUBE1LUBE2BUBE2L6UCP2WSX1 (IL27RA)ZAP70ZNRD1TNFSF13BCD53GZMAHLA-DRAITGB2PLSCR1STAT1T3JAM (TRAF3IP3)ADAM17TRPM1BASP1HLA-DQB1B2M
Genes (40): ABCA7, ADAM15, ADAM8, AKAP11, APOBEC3G, ARHGDIB, B2M, BAX, BTN3A3, C1QA, C1QB, C3, C4A, C4B, CASP4, CCL18, CCL5, CD53, CD8A, CXCL9, DIAPH1, GBP2, HCK, HLA-A, HLA-DRB3, IFITM1, IL10RA, IL3, IL4R, LAPTM5, PIK3CD, PLG, PPP1R8, PSME2, SELE, SLC2A3, STAT1, TAP1, TIMP1, UBE2N

Column: 1479-5876-9-174.nxml--Unnamed_1
Genes (45): ACKR1, ADAM17, ALOX15, ARPC2, C3, C4A, CASP10, CCL4, CCL5, CCR7, CD14, CD2, CD247, CD53, CD7, CD74, CD8A, CHD3, CORO1A, CTSS, CX3CL1, CXCL10, CXCL11, GBP4, HCLS1, HLA-B, HLA-E, IL2RB, ISG20, ITK, LAMA4, LCK, LCP2, MMP7, MMP9, NFKB1, PECAM1, PLAAT4, PPP1R3A, PRKCB, RRP1, TCIRG1, USP34, VCAM1, VCAN

Column: 1479-5876-9-174.nxml--Unnamed_2
Genes (41): ADAMTS18, ARHGAP45, C4B, CASP1, CASP8, CCL5, CCR5, CD14, CD28, CD8A, CXCL10, CXCL9, CXCR4, EIF2AK2, EMILIN2, F2R, FCER1G, FKBP14, GBP5, GMFG, GYS2, GZMK, HCST, HLA-B, HLA-C, HLA-DMA, HLA-F, IFNG, IFNGR1, IL2RG, ITGB2, LCP1, LIPC, MARCKS, MDK, NECTIN1, NR4A2, PCK1, PSMB10, STAT1, TIMP1

Column: 1479-5876-9-174.nxml--Unnamed_3
Genes (41): ADAMTS6, BIRC5, CASP1, CASP4, CCL3, CD163, CD3E, CD52, CD8A, CFLAR, CTPS1, CX3CR1, CXCL10, CXCL9, GZMA, GZMB, HLA-A, HLA-B, HLA-C, HLA-DMA, HLA-DMB, HLA-DQB1, HLA-DRA, HLA-DRB1, HLA-DRB3, HLA-DRB5, HLA-E, HLA-F, HLA-G, IL1B, LCP2, MELK, PRF1, PSMB8, PTPRC, RUNX1, SELPLG, STAT1, TIMP1, TNC, TNK2

Column: 1479-5876-9-174.nxml--Unnamed_4
Genes (34): ADAMTS17, CASP3, CCL4, CCL5, CD27, CD84, CDKN3, CRTAM, CTDSPL2, CXCR4, FCER1G, FFAR3, GBP1, GZMA, GZMB, HLA-DMA, HLA-DMB, HSD17B7, HSPA1A, IFI30, IGL, IL2RB, INIP, IRF3, IRF5, LEF1, LTF, MCL1, PSMB9, S100A4, STAT4, TGFB1, TNF, TRB

Column: 1479-5876-9-174.nxml--Unnamed_5
Genes (31): ADAMTS8, CASP4, CD163, CFAP92, CPD, CTLA4, CXCL9, GZMA, HLA-C, HLA-DMB, IDO1, IFITM1, IFNAR1, IGF1, IGL, IL2RA, ISG20, ITGB2, ITM2A, KCNJ5, KCNK6, LAT, LCK, LYZ, MYOF, RAC2, RIPOR2, STK17B, TAP1, TNF, UBD

Column: 1479-5876-9-174.nxml--Unnamed_6
Genes (37): ADAMTSL4, CCR5, CD2, CD44, CTSS, CXCL10, CXCR3, GBP1, GZMB, HLA-DMA, HLA-DPA1, HLA-F, IGFBP3, IL10, IL2, IL2RB, IL32, IL6R, LCP2, LEF1, LIAS, LILRB4, LTB, LTB4R, MAFF, MARCKS, MMP7, MSH3, NKG7, NME6, NNMT, NPHP1, RUNX3, SELL, SH2D2A, TNFAIP3, UBE2L6

Column: 1479-5876-9-174.nxml--Unnamed_7
Genes (36): ADAM18, CCNB2, CD27, CD48, CXCL11, CXCL8, CYTH4, GBP2, GZMK, HLA-DQB1, HLA-DRB4, HLA-F, IFI30, IGSF6, IL10RA, IL12RB1, IL2RB, ISG20, LILRB1, MBOAT7, NMI, NT5C2, PAK4, PCDHGA8, PLAAT4, PSMB9, PSME1, RAB29, RAC2, RASGRP2, RBL1, RIMS1, SELL, SERPING1, TNFSF10, WARS1

Column: 1479-5876-9-174.nxml--Unnamed_8
Genes (36): CALHM6, CCL4, CCL8, CD2, CD3D, CD44, CD52, CD59, DCDC2, GMFG, GZMA, HLA-DQB2, HLA-DRA, ICAM3, IGFBP4, IL10RA, IL15RA, ISG20, LCK, LTA, NLRC5, PLEK, SELPLG, SLA, SLC14A2, SMG1, SORL1, STAT1, SULT1A3, TAP1, TAPBP, TGFBR2, TLL2, TNFAIP3, UBB, WFDC2

Column: 1479-5876-9-174.nxml--Unnamed_9
Genes (33): ACADM, ADAM17, B2M, BASP1, CD48, CD53, GBP1, GZMA, HLA-DQB1, HLA-DRA, IFNG, IL10RB, IL16, ITGA4, ITGB2, NPPA, PLSCR1, POLR1H, POU4F1, PSMB9, STAT1, TNFSF13B, TRAF2, TRB, TRPM1, UBA1, UBA7, UBD, UBE2B, UBE2L6, UCP2, VCAM1, ZAP70
